Source: Rummagene, which extracts columns of genes from supplementary tables. Genes are given as human symbols even where the study used another organism, and not in the table's order.

Genes (24): ALG10, AP4E1, BRD7, C5orf24, CCDC57, CLK2, DALRD3, DDX51, EBF4, EZH1, GABPB1, ISG20L2, MRTFA, NAA10, NPLOC4, NTRK1, PJA1, PRCC, QRICH1, REV3L, SANBR, SCAMP3, STAT3, ZKSCAN8
Column: NIHMS2207765-supplement-supplemental_data_2.xlsx-SuppTable8-Supplementary_Table_8_Overlap_between_significantly_DE_transcripts_and_PD_GWAS_loci; NIHMS2207765-supplement-supplemental_data_2.xlsx-SuppTable8-Unnamed_1

Genes (13): ADD1, CSDC2, FBRSL1, IP6K2, L3MBTL2, MEI1, NOP14, PMM1, POLR3H, RANGAP1, SLC25A17, TRPM7, ZC3H7B
Column: NIHMS2207765-supplement-supplemental_data_2.xlsx-SuppTable8-Unnamed_7

Genes (156): AACS, AASDH, AGO1, AHCYL1, ANKMY2, AP4E1, ARGLU1, BRD10, BRD2, BRD7, C5orf24, CCDC57, CD55, CDC40, CERT1, CLK2, CLPTM1L, CNOT8, CPAP, CPOX, CRLF3, CWC27, CYB561D1, DALRD3, DBP, DHRS12, DOP1A, DTWD2, EARS2, EBF4, EID3, ETNK2, EVA1C, FBXL12, FBXO45, FUBP3, GABPB1, GEMIN4, GFM2, HDAC2, HERC4, HIGD1A, IPO9, ISG20L2, IWS1, KAT6B, KDELR2, KDM4A, KIDINS220, KIF13A, KLF6, LDLRAD4, LEO1, LMF1, LSMEM1, LYRM7, LZIC, MAGOH, MAML3, MED19, MMAB, MMP24OS, MMUT, MRPL42, MRPS28, MRS2, MTPAP, MYBBP1A, MZT2B, NCBP1, NCBP3, NDUFA2, NFKBIA, NHLRC4, NPLOC4, NTRK1, NUP43, PCDHGB3, PDGFD, PHF3, PHTF2, PI4K2A, PIGN, PIGV, PLAA, PLCG2, PLXNC1, POFUT2, POR, PPARA, PRCC, PROC, PRPF38B, PSMD1, PTPRE, PWWP3A, RBBP6, RIOX1, RMDN1, RNF220, RNF24, RPS18, RRP1, RTCA, RXRA, SCAMP3, SCLY, SCMH1, SH3GLB1, SLC12A6, SLC25A46, SLC35A3, SLC35B3, SLC38A10, SLC9A8, SMAD3, SMARCD1, SNRPD3, SNX14, STAT3, STK25, STXBP4, SYNJ1, TAF3, TM2D2, TMBIM4, TMEM65, TNFAIP1, TNKS, TRAPPC6B, TRIM24, TSTD2, UBE4A, UPF3A, USF2, USP33, VIRMA, WDR59, WWOX, YME1L1, ZBTB39, ZBTB40, ZDHHC17, ZDHHC5, ZHX1-C8orf76, ZNF16, ZNF232, ZNF250, ZNF282, ZNF446, ZNF696, ZNF740, ZNF799, ZNF839, ZNRF2, ZZEF1
Column: NIHMS2207765-supplement-supplemental_data_2.xlsx-SuppTable9-Supplementary_Table_9_Summary_of_LD_Clumped_Genetic_Variants_for_Mendelian_Randomization; NIHMS2207765-supplement-supplemental_data_2.xlsx-SuppTable9-Unnamed_1

Paper: PMC13584185
